Source: Rummagene, which extracts columns of genes from supplementary tables. Genes are given as human symbols even where the study used another organism, and not in the table's order.

Genes (34): KDR KCNE2 ENAH GHRL PCSK1N CXCL17 YWHAQ SLC60A1 REP15 ETS2 GKN2 PGA5 CLIC6 SYNE2 PTGER3 RAB27A PLPP3 CPLX4 PCSK5 GKN1 TFF2 ATP5MF GOLGA3 ADORA1 ESRRG PSCA UGT2B15 CKB ATP4A CHIA CPA2 LIPF DRD5 PGC
Column: 1476-4598-7-22-S4.doc-0-Gene_Symbol
Caption: tags were successfully assignment to specific genes (Table S1 and Table S2 [Additional files **4**)  Additional File 4Table S1. The significant tags with higher expression in Normal by Significant Analysis for Microarray between Normal and Tumor SAGE libraries. Only the tags that were successfully associated with a specific gene are shown. The tags are sorted in a significance descending order  Click here for file

Genes (13): KRT17 CCDC12 MECR EMP1 RPL13 FCGBP KLK10 AKR1C2 COL1A1 ADH4 ADH1C PDGFRA MAPK13
Column: 1476-4598-7-22.nxml--Gene_Symbol
Caption: normal and tumor libraries, only 53 tags were successfully assignment to specific genes (Table S**1**)  The significant tags with higher expression by Significant Analysis for Microarray between the West and the East tumor SAGE libraries. Only the tags that were successfully associated with a specific gene are shown. The tags are sorted in a significance descending order, first the tags highly expressed in the East and then those highly expressed in the WestPDGFRAHLX1RPL13ADH1CFCGBPADH4AKR1C2MAPK13MECRKRT17EMP1KLK10COL1A1CCDC12

Paper: PMC2323622
